Paper: PMC12727970
Source: Rummagene, which extracts columns of genes from supplementary tables. Genes are given as human symbols even where the study used another organism, and not in the table's order.

Column: Table2.xlsx-2A-high_confidence-Gene_Symbol
Genes (651): AADAC, ABCC8, ABCD3, ABLIM1, ACACB, ACADL, ACAT1, ACER2, ACTN1, ADAM28, ADHFE1, AEBP1, AHCY, AIF1, AIMP2, AKR1B10, AKR7A3, AKT3, ALAD, ALDH1A1, ALDH3A1, ALDH6A1, ANG, ANGPTL3, ANLN, ANO7, ANP32E, ANTXR1, ANXA10, APLP1, APOA4, APOBEC2, APOC3, AQP4, ARHGAP11A, ARHGAP24, ARHGDIB, ARHGEF37, ASAP1, ASB11, ASCC3, ASF1B, ASPM, ASPN, ASXL3, ATAD2, ATAD5, ATIC, ATP2A3, ATP4A, ATP4B, AURKA, AURKB, AXL, AZGP1, B3GAT1, B4GALNT2, B4GALNT3, BCAS1, BGN, BICC1, BID, BIRC5, BMP6, BNC2, BOC, BRCA1, BRCA2, BRIP1, BUB1, BUB1B, BUB3, C1QB, C1QC, C1R, C1S, C1orf116, C1orf210, C3, C3AR1, C3orf18, CA2, CA9, CAD, CALD1, CAPN13, CAPN8, CAPN9, CBLIF, CBX3, CBX7, CCBE1, CCKAR, CCKBR, CCNA2, CCNB1, CCNB2, CCR1, CCT2, CCT3, CCT5, CCT6A, CD300LF, CD72, CD84, CD86, CDC20, CDC25A, CDC25C, CDC45, CDC6, CDC7, CDCA2, CDCA5, CDCA8, CDH11, CDH17, CDH2, CDK1, CDKN3, CENPA, CENPE, CENPF, CENPI, CENPL, CENPN, CENPO, CEP55, CGNL1, CHEK1, CHIA, CHN1, CIRBP, CKAP2, CKAP2L, CKAP5, CKB, CKM, CKMT2, CKS1B, CKS2, CLCNKA, CLDN18, CLDN7, CLEC4A, CLEC7A, CLIC6, CLRN3, CMTM4, CNPY3, CNTD1, COBLL1, COL12A1, COL1A1, COL1A2, COL2A1, COL3A1, COL4A1, COL4A2, COL5A1, COL5A2, COL6A1, COL6A2, COL6A3, COL8A1, CORO1C, CPA2, CPSF3, CPXM2, CSE1L, CTHRC1, CTSB, CTSE, CWH43, CXCL17, CYB5R1, CYBB, CYFIP2, CYP2C18, CYP2C8, CYP2C9, CYP3A5, CYSTM1, DBF4, DBT, DCN, DDIAS, DENND5A, DEPDC1, DEPDC1B, DERL3, DGKD, DKC1, DLGAP5, DMD, DNER, DOCK10, DOCK4, DPYSL3, DSCC1, DSN1, DTL, DTX3L, DUOX1, DUOXA1, DUSP19, E2F3, EBNA1BP2, ECI2, ECT2, EDARADD, EDNRA, EFEMP2, EIF2AK3, EIF3B, EMILIN1, ENO1, ENPP5, EPB41L4B, EPN3, ERBB4, ERH, ESRRG, ETNPPL, EXO1, EZH2, F11, FA2H, FAM174B, FAM177B, FAM3B, FANCD2, FANCI, FAP, FBN1, FBP1, FBP2, FBXL13, FBXO5, FCER1G, FCGR2A, FCGR3A, FCRL5, FEN1, FGA, FGD4, FGF7, FGR, FHL1, FIGNL1, FMO4, FMO5, FN1, FNDC5, FOLR1, FOXM1, FOXQ1, FPR3, FRMD1, FSTL1, GALE, GALNT6, GAS7, GBA3, GBGT1, GCNT1, GCNT2, GCNT4, GEN1, GGCT, GHRL, GINS1, GKN1, GKN2, GLUL, GMFG, GNB4, GNMT, GPER1, GPR155, GPR65, GPRC5C, GPT2, GRIA4, GRIP2, GSTA3, GTPBP4, GTSE1, HAVCR2, HCK, HEATR1, HELLS, HIP1R, HJURP, HKDC1, HMGB3, HMMR, HMOX2, HOMER2, HPGD, HPN, HSP90AA1, HSPD1, HTR1E, HTRA1, IDH2, IFIT3, IGFALS, IGFBP4, IGFBP7, IGSF6, IKZF1, IL10RA, IL11RA, ILF2, INHBA, IQGAP2, IRF4, IRX2, IRX3, ISG15, ISLR, ITGA1, ITGB2, JAK3, KCNA3, KCNE2, KCNJ15, KCNJ16, KCNQ1, KHDRBS1, KIAA1191, KIF11, KIF14, KIF15, KIF18A, KIF20A, KIF20B, KIF23, KIF2C, KIF4A, KLHL6, KLK11, KNL1, KNTC1, KPNA2, LAIR1, LAMC1, LAPTM5, LAYN, LCK, LCP2, LDHA, LEPR, LGALS1, LIFR, LINGO2, LIPF, LIPH, LMNB1, LNX1, LUM, MAD2L1, MAGI3, MAL, MAPRE1, MARVELD1, MCM10, MCM2, MCM3, MCM4, MCM6, MCM7, MDH1, MEI1, MELK, MEP1B, MICALL1, MITF, MKI67, MLPH, MMD, MMS22L, MND1, MPC1, MRC2, MRTO4, MSH2, MTFR2, MTHFD1L, MTTP, MUC17, MUC5AC, MXRA8, MYBL2, MYH10, MYH11, MYL9, MYLK, MYO1F, MYO7B, MYRF, MYRIP, MZB1, NBN, NCAPD2, NCAPG, NCAPG2, NCAPH, NCF2, NCKAP1L, NDC1, NDC80, NEDD4L, NEK2, NEXN, NID2, NME1, NOP58, NQO1, NRG4, NRP1, NTN4, NUAK1, NUDT1, NUF2, NUP155, NUSAP1, OIP5, ORC1, OSBPL7, PAICS, PAIP2B, PAK1IP1, PAK2, PARP14, PARPBP, PBK, PBLD, PCNA, PDGFD, PDGFRB, PDIA2, PDILT, PDLIM3, PDLIM7, PFDN2, PGC, PGCKA1, PGK1, PGM5, PHF19, PHYHD1, PILRA, PKIG, PLA2G7, PLAU, PLCB3, PLCXD3, PLEK, PLIN5, PLK1, PLK4, PLLP, PLXDC2, PLXNC1, PM20D1, PNPLA7, PNPT1, POLE2, POLQ, PPIL1, PPP2R3A, PRC1, PRDM16, PRKDC, PROM2, PRPF4, PRR11, PRRT2, PRRX1, PSCA, PSMA7, PSMB2, PSMD14, PTER, PTGER3, PTPRC, PTPRH, PTPRN2, PTTG1, PXMP2, QKI, RAB11FIP2, RAB23, RAB26, RAB27A, RAB27B, RAB31, RACGAP1, RAD21, RAD51, RAD51AP1, RAD54L, RANBP3L, RAP1GAP, RAP1GAP2, RASEF, RASSF6, RBL1, RBM47, RBMS3, RBPMS2, RCC1, RCC2, RECQL, RFC3, RFC4, RFC5, RIPK4, RNASE4, RPP40, RRM2, RUMY4, RUVBL1, S100P, SAMD4A, SAMSN1, SCGB2A1, SCNN1B, SCUBE2, SERPINA4, SETBP1, SFRP4, SGCE, SGPL1, SH3BGRL2, SH3GL2, SH3RF2, SHCBP1, SHROOM3, SIDT2, SIGLEC11, SIK2, SKA3, SKAP2, SLAMF8, SLC13A3, SLC16A7, SLC1A2, SLC22A23, SLC25A4, SLC26A7, SLC26A9, SLC2A12, SLC41A2, SLC44A2, SLC60A1, SLC7A8, SLC9A1, SLC9A2, SMC4, SMC6, SMIM11, SMIM14, SMPD3, SNRPB, SNRPE, SORBS1, SOSTDC1, SOX21, SPAG5, SPARC, SPC25, SPTSSB, SSB, ST6GALNAC1, STAT1, STIL, STIP1, STMN1, STX12, STYK1, SULF1, SULT1B1, SULT1C2, SUSD4, SYNGR1, SYTL2, SYTL5, TACC3, TAGLN, TBC1D14, TCF4, TFCP2L1, TFEC, TFF1, TFF2, TGFBI, THBS1, THBS2, THY1, TIMELESS, TIMP2, TM7SF2, TMED6, TMEM116, TMEM161B, TMEM171, TMEM38A, TMEM43, TMPRSS2, TNFRSF17, TNS1, TOM1L1, TOP2A, TPM2, TPX2, TRAF3IP3, TRIM50, TRIO, TRIP13, TTK, TUBA1A, TUBA1B, TXNDC11, TYMP, TYMS, TYROBP, UBE2C, UBE2T, UBL3, UMPS, VCAN, VIL1, VILL, VSIG1, VSIG2, WASF3, WDHD1, WDR12, WIPF1, XPO1, XRN2, XYLT2, ZBTB7C, ZG16, ZNF385B, ZNF423, ZWILCH, ZWINT

Column: Table2.xlsx-2E-_selected_genes-Genes
Genes (236): ABCC5, ACADL, ACO2, ADCY3, ADH7, ADHFE1, AGT, AKR7A3, ALAD, ALDH1A1, ALDH3A1, ALDH6A1, APLP1, APOBEC2, AQP4, ARHGAP24, ARHGEF37, ARPC1B, ATIC, ATP1B3, ATP4A, ATP4B, ATP6AP2, AZGP1, BGN, BMP1, BTD, C16orf89, CA2, CA9, CAD, CAPN13, CAPN9, CBFB, CBLIF, CCKAR, CCKBR, CD9, CDC25B, CDH11, CDH3, CHGA, CKAP2, CKB, CKM, CKMT2, CKS2, CLDN1, CLDN4, CLDN7, CLIC6, COBLL1, COL12A1, COL18A1, COL1A1, COL1A2, COL3A1, COL4A1, COL4A2, COL5A2, COL6A3, CPA2, CTHRC1, CTSA, CTSB, CTSK, CWH43, CXCL17, CYB5R1, CYFIP2, DBT, DGKD, DHRS7, DKC1, DNER, DPT, DUOX1, E2F3, ECT2, EMILIN2, ERO1B, ESRRG, ETFDH, EXO1, FAM174B, FAP, FBP2, FBXL13, FCGR2A, FGD4, FGD6, FMO5, FPR3, FRMD1, FUT9, GCNT2, GCNT4, GGCT, GKN1, GKN2, GLUL, GPNMB, GPR155, GPRC5C, GPT2, GRIA4, GRINA, GSTA4, HDC, HEATR1, HOMER2, HPGD, HPN, HTR1E, IFITM1, IFITM3, IFT52, IGFBP7, INHBA, KCNE2, KCNJ15, KCNJ16, KIAA0930, LDHD, LIFR, LIPF, LOXL2, LPCAT1, LRFN4, LRP8, LUM, LY6E, MAGI3, MAL, MAP4K4, MDK, MFAP2, MICALL1, MMP14, MSR1, MT1G, MT1M, MTHFD1L, MYO1B, MYRIP, NBN, NCAM1, NID2, NR3C2, NRG4, NTN4, NUP107, NUP62, ODF2, OXCT1, PAIP2B, PBLD, PDCD4, PDGFD, PDGFRB, PDIA2, PDILT, PGA3, PGA4, PGC, PGM2, PGRMC2, PIK3C2G, PLA2G7, PLAU, PLOD1, PLOD3, PMEPA1, PNPLA7, PPFIBP2, PPP2R3A, PRDM16, PSCA, PTPN12, PTPRZ1, PUS7, PXMP2, RAB27A, RAB31, RAI14, RCC2, RDH12, RIPK2, RNASE1, RUVBL1, S100A10, SCGB2A1, SCNN1B, SERPINH1, SFRP4, SH3GL2, SIDT2, SIRPA, SLC1A2, SLC25A4, SLC5A5, SLC7A8, SNX10, SOSTDC1, SOX21, SPARC, SPP1, SST, SSTR1, STK3, STX12, SULF1, SULF2, SULT2A1, TEAD4, TFF2, TGFBI, THBS2, THY1, TIMP1, TMED6, TMEM158, TOP2A, TPD52L2, TRIM50, TUBB, UBE2T, UBL3, UPP1, VCAN, VSIG2, VSTM2A, XPO1, XPO6, YEATS2, ZNFX1

Column: Table3.xlsx-3A-_6_out_of_12_metrics-Gene
Genes (41): AGT, ATP4A, BGN, BMP1, CBLIF, CD9, CDH11, COL12A1, COL18A1, COL1A1, COL1A2, COL3A1, COL4A1, COL4A2, COL5A2, COL6A3, CTHRC1, CTSB, CTSK, FAP, GPT2, LOXL2, LUM, MMP14, MSR1, NCAM1, NID2, PDGFRB, PLAU, PLOD1, SERPINH1, SPARC, SPP1, SST, SULF1, TGFBI, THBS2, THY1, TIMP1, TOP2A, VCAN

Column: Table6.xlsx-6A-_Univariate-_GSE62254-Gene; Table6.xlsx-6B-_Multivariate-GSE62254-Gene; Table6.xlsx-6C-_Univariate-_GSE15459-Gene; Table6.xlsx-6D-_Multivariate-_GSE15459-Gene; Table6.xlsx-6E-Univariate-_TCGA-Gene; and 3 more
Genes (22): BGN, BMP1, COL12A1, COL18A1, COL1A1, COL1A2, COL4A1, COL5A2, CTSB, FAP, LOXL2, MMP14, NID2, PDGFRB, PLOD1, SERPINH1, SPARC, SPP1, SULF1, THBS2, THY1, VCAN

Column: Table1.xlsx-1B-Bonferroni_corrected_genes-Gene_Name
Genes (253): ABCC5, ACADL, ACO2, ADAMTSL1, ADCY3, ADH7, ADHFE1, AGT, AKR7A3, ALAD, ALDH1A1, ALDH3A1, ALDH6A1, APLP1, APOBEC2, AQP4, ARHGAP24, ARHGEF37, ARPC1B, ATIC, ATP1B3, ATP4A, ATP4B, ATP6AP2, AZGP1, BGN, BMP1, BTD, C16orf89, CA2, CA9, CAD, CAPN13, CAPN9, CBFB, CCKAR, CCKBR, CD9, CDC25B, CDH11, CDH3, CHGA, CKAP2, CKB, CKM, CKMT2, CKS2, CLDN1, CLDN4, CLDN7, CLIC6, COBLL1, COL12A1, COL18A1, COL1A1, COL1A2, COL3A1, COL4A1, COL4A2, COL5A2, COL6A3, CPA2, CTHRC1, CTSA, CTSB, CTSK, CWH43, CXCL17, CYB5R1, CYFIP2, DBT, DGKD, DHRS7, DKC1, DNER, DPT, DUOX1, E2F3, ECT2, EMILIN2, ERO1B, ESRRG, ETFDH, ETV4, EXO1, F2R, FAM174B, FAP, FBP2, FBXL13, FCGR2A, FGD4, FGD6, FMO5, FPR3, FRMD1, FUT9, GCNT2, GCNT4, GGCT, GKN1, GKN2, GLA, GLUL, GNG7, GPNMB, GPR155, GPRC5C, GPT2, GPX3, GRIA4, GRINA, GSTA4, HDC, HEATR1, HOMER2, HPGD, HPN, HTR1E, IFITM1, IFITM3, IFT52, IGFBP7, INHBA, KCNE2, KCNJ15, KCNJ16, KIAA0930, LDHD, LIF, LIFR, LIPF, LOXL2, LPCAT1, LRFN4, LRP8, LUM, LY6E, MAGI3, MAL, MAP4K4, MDK, MFAP2, MICALL1, MMP14, MSR1, MT1G, MT1M, MTHFD1L, MYO1B, MYOF, MYRIP, NBN, NCAM1, NID2, NOTCH3, NR3C2, NRG4, NTN4, NUP107, NUP62, ODF2, OXCT1, PAIP2B, PBLD, PDCD4, PDGFD, PDGFRB, PDIA2, PDILT, PGA3, PGA4, PGC, PGM2, PGM2L1, PGRMC2, PIK3C2G, PLA2G7, PLAU, PLEKHG1, PLOD1, PLOD3, PMEPA1, PNPLA7, PODXL, PPFIBP2, PPP2R3A, PRDM16, PSCA, PTPN12, PTPRZ1, PUS7, PXMP2, RAB27A, RAB31, RAI14, RCC2, RDH12, RIPK2, RNASE1, RUVBL1, S100A10, SCGB2A1, SCNN1B, SERPINH1, SFRP4, SH3GL2, SIDT2, SIRPA, SLC1A2, SLC25A4, SLC43A3, SLC5A5, SLC7A8, SNX10, SOSTDC1, SOX21, SPARC, SPP1, SST, SSTR1, STK3, STX12, SULF1, SULF2, SULT2A1, TEAD4, TFF2, TGFBI, THBS2, THY1, TIMP1, TMED6, TMEM158, TNFRSF10B, TNFRSF12A, TOP2A, TPD52L2, TRIM50, TTYH3, TUBB, UBE2T, UBL3, UPP1, URB2, VCAN, VSIG2, VSTM2A, XPO1, XPO6, XPR1, YEATS2, ZNFX1

Column: Table5.xlsx-5A-_TCGA_29_genes-Gene; Table5.xlsx-5B-_GSE54129_29_genes-Gene; Table5.xlsx-5C-_GSE13911_29_genes-Gene; Table5.xlsx-5D-_GSE66229_29_genes-Gene; Table5.xlsx-5E-_REML_LOO_results-Gene
Genes (29): BGN, BMP1, COL12A1, COL18A1, COL1A1, COL1A2, COL3A1, COL4A1, COL4A2, COL5A2, COL6A3, CTSB, CTSK, FAP, LOXL2, LUM, MMP14, NID2, PDGFRB, PLAU, PLOD1, SERPINH1, SPARC, SPP1, SULF1, TGFB1, THBS2, THY1, VCAN
